Paper: PMC6755180
Gene lists read by software from the paper's tables and supplementary files (Rummagene). Names were converted to human gene symbols, whatever the organism studied; row order is not kept.

Column: mmr-20-04-3160.nxml--A_Degree
Caption: were present in the top 35 genes of four topological features (Tables II and **III**)  Overlapping DEGs according to topological features (degree, closeness centrality, betweenness centrality and average path length)TOP2BMMP2ENO1FOSMAPK1HIF1APPP2R1AENO2POLR2CTGFB1FN1JUNVIMH2AFV
Genes (66): HLA-DRB1, NME2, ACTG2, PPP2R1A, UBE2G1, SIAH1, FOS, LANCL1, HID1, BRD9, COXFA4, SOCS3, RAD51, ZDHHC9, CDC26, MMP2, CSF2, TGFB1, POLR2C, CTSD, TGFBR2, MAPK1, HBA1, SKP2, SMAD3, ATF4, H2AZ2, H3C15, DPP10, KEAP1, CDC23, UBE2R2, OTOP3, H2AX, RAPH1, VIM, ST6GALNAC1, ENO1, SNCA, ORMDL1, GTF2H2C, COL1A2, SLC25A43, FN1, TMEM128, FAU, ENO2, TOP2B, DCN, DICER1, GNG4, HIF1A, JUN, YBX1, ACTL6A, CAMTA1, BTRC, H2BC12, HERC3, ANAPC1, ST6GALNAC4, H2AC18, SMAD2, UBE2C, GALNT1, RPSA

Column: mmr-20-04-3160.nxml--DEG
Genes (14): MMP2, ENO2, HIF1A, PPP2R1A, TOP2B, TGFB1, FOS, H2AZ2, POLR2C, ENO1, VIM, JUN, MAPK1, FN1
